Source: Rummagene, which extracts columns of genes from supplementary tables. Genes are given as human symbols even where the study used another organism, and not in the table's order.

Genes (91): PTGIS, PNPLA5, PITPNM3, C17orf75, PDXK, MRM1, CHM, CAPN12, SHANK1, METTL2A, MOV10L1, ANKEF1, DPF1, MACROD2, ELK1, SLC9A5, RNMT, LARGE1, KLHL26, DNMT3B, LRRC36, ZNF430, SELENOV, HS6ST2, MBD1, CPT1C, KCND1, ISM1, KREMEN1, PAK5, VSTM2L, CES3, NOL4, GCAT, VPS33B, LINGO3, TCP10L, STS, TIMM29, SHFL, ACACA, FHOD3, XKR7, PALM3, ZFY, ZNF562, SAMD10, TUBG1, ZNF567, SMIM17, WDR44, ZNF544, UPB1, ZNF324, P2RX6, RBM11, ZNF681, ADSL, RUNDC1, TMEM74B, ZNF835, KCNG1, ZNF180, WNT3, ADPRM, GNAL, PNPLA3, NPTX1, PPP1R37, SPNS2, PPP5C, PKIG, RETREG3, ST8SIA5, SLC7A4, XYLT2, RAB27B, PLCXD1, MMP24OS, SLC1A6, UBE2G1, SEC23B, LANCL3, PGRMC1, SHANK3, KAT7, MTCL1, FAM110A, ZNF30, SMIM10L2A, PMM2
Column: elife-70779-fig8-data2.xlsx-Raw_enrichment_results-Unnamed_1937
Caption: of the adjusted p-value of each term. See also Figure 8—source data 1 and **Figure 8—source data 2**  Enrichment results of the genes in the consensus module (colored ‘turquoise’)

Genes (91): XK, ANKEF1, SLC24A3, KAT14, SLC25A17, TTI1, SPINT2, PRKACA, TLK2, IFNAR1, ZNF726, TM9SF4, PSMD11, SNPH, TMPRSS9, EID2B, EPN3, ZNF630, SGSM1, GPC3, SHROOM2, TUBG1, SLC7A4, ZNF714, MMP24, AKAP8, SKA1, HSD11B2, WDR7, PNMA8C, KCNK15, RPRML, ZCCHC12, TOM1, OPRL1, BAIAP2, SNAP25, GATD3, SPATA2, SV2B, ANGPTL6, MYBBP1A, STEEP1, ATP9A, FXYD7, AP2A1, PIN1, PNPLA3, FTSJ1, ZBTB45, USP7, HNRNPL, SPNS2, NAP1L3, KLK5, ASMTL, RSPO4, NDUFAF5, HDHD2, TUBG2, TMEM191C, TOMM40, VAT1, ERVK3-1, TADA2A, FKBP1A, GRIPAP1, ESCO1, KIAA0753, RASL10A, MAP2K4, RALBP1, PEG3, SMARCA4, SAMM50, NECAB3, ACACA, LRRC36, ZNF829, MAPRE2, ZNF835, CES4A, NKPD1, SLC9A6, NRIP1, ITGA3, CHMP1B, CELF4, CRTC1, GALR3, DENND6B
Column: elife-70779-fig8-data2.xlsx-Raw_enrichment_results-Unnamed_1938
Caption: of the adjusted p-value of each term. See also Figure 8—source data 1 and **Figure 8—source data 2**  Enrichment results of the genes in the consensus module (colored ‘turquoise’)

Genes (93): HOMER3, ARSL, EIF3L, SLC35D4, SPAG4, WIZ, ZFP64, VSTM2B, HAPSTR1, MAP1LC3A, ZNF749, ALOX15, ISM1, RIT2, TADA2A, SLC9A5, ST8SIA2, ASMT, NAA20, RIMS4, DCC, ZCCHC3, DDX3Y, SPC24, SIRPA, SLC32A1, CATSPERG, PORCN, HAS1, HSD11B2, ATP6V0D1, CLPTM1, ST13, SNAP25, GRK3, PNMA8A, PVALEF, RINL, ARHGAP44, NKRF, PARVB, DNAJC28, RASD2, CCR10, TUBG2, PPP6R2, TSPAN7, TMEM74B, FAM133A, FKBP1A, SAMM50, ZNF585A, PDK2, MACROD2, TMEM191C, CTIF, ATF5, DMKN, KPNB1, NBR1, FTSJ1, USP25, POLR3F, CYB561, TFE3, MYBBP1A, ADNP, BLOC1S3, ADGRL1, ICAM5, NEFH, PEG3, UBE2L3, CDK5R1, SHFL, HPRT1, KIF3B, CLCN4, MPPE1, FHL1, LOC122526780, STEEP1, VAPA, DYRK1B, CACNA1G, LOC102724200, INO80C, ST8SIA3, ZNF493, ZSCAN22, AIRE, DUSP14, GNG7
Column: elife-70779-fig8-data2.xlsx-Raw_enrichment_results-Unnamed_1939
Caption: of the adjusted p-value of each term. See also Figure 8—source data 1 and **Figure 8—source data 2**  Enrichment results of the genes in the consensus module (colored ‘turquoise’)

Genes (92): CRNKL1, RTL6, WDR13, RMC1, ZNF304, DIRAS1, THOC5, ELAC2, FAM174B, KCNG1, SAMD14, DUSP14, ALOX15, YWHAB, AP1M1, MBD2, CASK, ATP6V0D1, RBM12, SUMO3, ZGLP1, GEMIN7, GGN, MED31, CTCF, TBC1D3L, PNMA8B, NAPG, ZNF780A, DYM, NLGN4X, VN1R1, SLC1A6, LRRC36, L3MBTL2, FKBP1A, FGF13, SLC39A6, CA10, NKRF, ACE, RBBP9, GGT7, ARL4D, ISM1, UPF3B, SBF1, NCAM2, RTL8B, UPK1A, ZNF132, CCDC120, UTY, FOXRED2, MINK1, CYP24A1, TASP1, ZNF875, SYT4, PORCN, ZNF208, RAB3D, GRIN2A, C19orf12, PCDH19, C20orf203, SHISAL1, ZNF649, TBKBP1, AFG3L2, CCR10, LOC102724594, NRSN2, CNTNAP1, HCCS, ACTR5, FSCN2, EXOC3L2, SLC16A8, SEZ6L, BFSP1, UBE2L3, ASIC2, ANGPTL6, SUGP2, SLC5A3, LRFN1, ZNF473, YPEL1, NEDD4L, STK35, SIRPA
Column: elife-70779-fig8-data2.xlsx-Raw_enrichment_results-Unnamed_1940
Caption: of the adjusted p-value of each term. See also Figure 8—source data 1 and **Figure 8—source data 2**  Enrichment results of the genes in the consensus module (colored ‘turquoise’)

Genes (91): NIPSNAP1, ZNF569, ATP9A, ARMC6, GPR179, GNAL, EID2B, SEPTIN6, C17orf107, NUP50, PLPPR2, PPP1R16B, TRMT2B, KCNH6, PROSER3, ANKRD29, RTL8C, MACROD2, LRRC28, KCNE2, STS, LIPG, ZBTB45, ZNF772, TRIB3, KCNC3, CBLN4, MRPL10, CEP76, ZNF749, HSD11B2, PCSK1N, ASPHD2, NKPD1, NDUFAF5, MAPK1, ZC3H7B, CCNE1, CALM3, PPP1R9B, CNTNAP1, AKAP8, ZNF554, DUSP3, ARK2N, RBM11, MAGIX, STK35, PPP2R1A, SEC23B, CACNG2, YPEL1, MAPK8IP2, NOP56, TBC1D3L, APP, MARK4, COX10, ZNF91, EBP, SIRPB1, DNMT3B, GRP, SPRED3, CTCF, ICAM5, MOCOS, GLTPD2, CFAP61, RNF113A, C17orf100, PHF20, SLC9A7, MAP3K10, POLR3F, MSL3, SYS1, ATF7IP2, TOM1L1, EPS15L1, RAB27B, BECN1, FDX2, MAGEC3, CARMIL2, MMP24OS, RTL6, ARHGDIA, SLX9, BAIAP2L2, TMEM132E
Column: elife-70779-fig8-data2.xlsx-Raw_enrichment_results-Unnamed_1941
Caption: of the adjusted p-value of each term. See also Figure 8—source data 1 and **Figure 8—source data 2**  Enrichment results of the genes in the consensus module (colored ‘turquoise’)

Genes (90): MAPK1, SLC25A42, TMEM255A, SYP, TEKT5, SLC35A2, NPHS1, SEC23B, DOP1B, CARMIL2, TTC9B, CCDC47, AURKA, SOCS7, DYRK1B, DACT3, CHMP1B, LYSMD4, PCSK2, ZNF534, SLC35E1, MMP24, CAMTA2, SLITRK4, RYR1, BECN1, GARIN5A, PTGES3L, TTC39C, ZNF830, MINK1, BLOC1S3, FHOD3, PDE4A, DLGAP4, ZNF556, KCTD17, MACROD2, ZFP64, WIZ, CSNK2A1, SLC24A3, TMC2, NUP50, HS3ST3B1, FRMPD4, SIRAL2, ZNF675, ASGR1, ADAMTS5, MYO5B, ZNF570, SACK1D, SP6, SHANK3, USP25, PARD6A, NF2, PTPRA, TEF, ZGLP1, SMIM10L2B, CDK16, RNF152, NECAB3, ARK2C, ATP6V0D1, COX11, ADARB1, ZNF653, NRSN2, VN1R1, ST8SIA3, PPM1F, TMEM35A, ZNF549, ERCC2, RHOXF1, XYLT2, SHROOM2, MAFG, SEH1L, SIRPA, PIGT, HPS4, TBC1D25, TMEM184B, MPP3, INSM1, TSHZ3
Column: elife-70779-fig8-data2.xlsx-Raw_enrichment_results-Unnamed_1942
Caption: of the adjusted p-value of each term. See also Figure 8—source data 1 and **Figure 8—source data 2**  Enrichment results of the genes in the consensus module (colored ‘turquoise’)

Genes (91): PTGES3L, LRFN3, ASPDH, PLD3, TIMM8A, HLF, EPOP, TRIB3, TOP1, PRPS2, ST8SIA5, GFOD2, WDR13, MPP2, C1GALT1C1, SMIM10L2A, ZNF57, TVP23A, PIM2, CHAF1B, POLR1G, CACNA1F, CERS3, PITPNB, NDRG3, CDKN2D, C17orf107, ZNF280B, PCSK2, GH1, ANKRD27, NEDD4L, NOP56, ECSIT, ZNF681, EXOC3L2, RNMT, MYADML2, PDYN, TNFRSF11A, PARD6A, ZNF286A, CLCN4, DLG4, UBOX5, CSTF1, PNPO, CABP7, CAPN12, USP11, CYP24A1, FDX2, STRN4, MED26, SIRAL2, BFSP1, GTSE1, PPM1F, RUNDC1, ZNF530, CELF4, ZFP3, AP1M1, KCNJ4, SLC24A3, AFF2, MYADM, NAPB, PSMC4, CHODL, DESI1, MBD1, CABYR, CTCF, LIG3, SRXN1, MSL3, EPN3, ZNF772, WFDC2, GGT7, ZNF793, NAA20, ACR, MPPE1, PCBP3, NCAN, SPAG4, HEMK2, ELFN2, YBX2
Column: elife-70779-fig8-data2.xlsx-Raw_enrichment_results-Unnamed_1943
Caption: of the adjusted p-value of each term. See also Figure 8—source data 1 and **Figure 8—source data 2**  Enrichment results of the genes in the consensus module (colored ‘turquoise’)

Genes (91): MEI1, TM6SF2, RWDD2B, MARK4, SCN4A, FKRP, GRIA3, NOTUM, MMD, SIM2, TDRD12, COL6A1, ASB7, ZNF441, PDXP, HDHD2, XBP1, PRKCG, BFSP1, NCAM2, FRMPD4, VAT1, POLR3F, RAD51D, GTSE1, RUNDC1, ZNF521, FASTKD5, CARM1, ZNF546, HIPK4, CSNK2A1, LRRC4B, PPP1R3F, MMP24OS, TRAPPC2, CRNKL1, RAE1, ZNF551, RSPH14, PCSK1N, JOSD1, YBX2, PTPRT, RBM12, CERK, CARMIL2, TMEM38A, ZNF280B, LSM12, SCRT2, CLEC16A, HCCS, SYNDIG1, ZNF726, FOSB, SKA1, PTPRA, TTC19, ZNF540, ARSL, ZNF549, PITPNM3, DOK5, EPS15L1, ACOT8, THAP11, AFG3L2, GFOD2, CACNA1G, GLA, GRP, SYT4, PRR15L, DSN1, NAA20, HNRNPL, TMC2, PDE4A, OTUD5, ALKBH6, ZNF77, CAMTA2, SEC14L4, PIP4K2B, ZNF41, CDH7, SLC9A6, NEURL4, IDS, ESCO1
Column: elife-70779-fig8-data2.xlsx-Raw_enrichment_results-Unnamed_1944
Caption: of the adjusted p-value of each term. See also Figure 8—source data 1 and **Figure 8—source data 2**  Enrichment results of the genes in the consensus module (colored ‘turquoise’)

Genes (91): SYT3, CFAP61, SEC14L6, BLCAP, ZNF780B, MMP24, KCND1, CLIP3, PRPS2, GNRH2, GALR3, LASP1, LZTS3, OPA3, FAM110A, LRRC37A3, RMI2, XIAP, ZNF154, ERCC2, TMEM185A, THAP11, YJEFN3, DNAL4, KREMEN1, KIAA0753, TNK1, TBC1D22A, CTIF, CACNG7, FAAP24, AP1S2, RNF152, CDKN2D, AURKA, CTSA, NUDT10, FBXO27, SYN1, NLE1, CERK, TAF4B, GNAZ, ARHGAP35, ZFP3, PMEPA1, NEURL4, AFF2, NBR1, ARSF, INSM1, DCAF12L2, CEP76, CENPV, MSL3, ARK2N, YIPF2, CCT8, CA10, HLCS, DCC, NOP56, EDC4, ZNF416, TM2D3, SLC35D4, RSPH14, NFE2L1, SRSF6, VSTM2B, ZNF69, ARMCX1, ARL4D, SIN3B, PYGB, TLE6, RBBP9, RAC3, SLC35E1, NOG, G6PC3, TMX3, SREBF2, SLC35A2, SRXN1, SPTBN4, DLGAP4, APP, FTCD, PARD6A, VAT1
Column: elife-70779-fig8-data2.xlsx-Raw_enrichment_results-Unnamed_1945
Caption: of the adjusted p-value of each term. See also Figure 8—source data 1 and **Figure 8—source data 2**  Enrichment results of the genes in the consensus module (colored ‘turquoise’)

Genes (94): SNPH, TNK1, POLR1G, SYAP1, EDC4, PTPRA, ARMCX3, GRIK1, DYM, RMC1, ZNF630, MBD2, KCTD1, CSTF1, MED26, ARHGDIG, ANKRD54, HDAC5, GRIPAP1, TMEM185A, MAMLD1, OSBP2, OCEL1, INSM1, ARL4D, GNAZ, SNN, DUS1L, MBOAT7, PLXDC1, SPATC1L, TBC1D22A, NUDT11, SHANK1, ARK2C, DOK6, LASP1NB, TNFRSF13C, RASL10A, SEC23B, NPAS1, SPAG4, DUSP3, SCRT2, CILP2, LTBP4, NDRG3, GFOD2, RAB22A, ZNF529, SLC24A3, NANP, ZNF671, BCR, UBE2Z, NNAT, QPCTL, OCRL, TNFRSF11A, NLGN4X, RASL10B, CARM1, DDX28, L3MBTL1, ZNF780A, LOC122526780, C19orf12, TOM1L1, SEH1L, DCAF12L2, DDRGK1, ZNF335, TIMM29, ZIK1, NBR1, NAPB, SIPA1L3, WDR88, TRAPPC2, CCT8, UBOX5, PIM2, DGKE, NPTXR, NUP88, LRFN1, ZNF878, DYRK1A, TAFA5, CACNG4, NLGN2, FRMPD4, TLE5, ZNF287
Column: elife-70779-fig8-data2.xlsx-Raw_enrichment_results-Unnamed_1946
Caption: of the adjusted p-value of each term. See also Figure 8—source data 1 and **Figure 8—source data 2**  Enrichment results of the genes in the consensus module (colored ‘turquoise’)

Genes (93): ARL4D, NEFH, KCNJ6, GSPT2, MAP3K10, AKAP1, CACNG1, FKBP1A, GRIK1, GNA11, DUSP3, VPREB3, DNAAF9, SLC24A3, CBX6, RAE1, AP1S2, PGAP6, ESRP2, ALG12, MYO5B, CD226, PHOSPHO1, OTUD5, VSTM2L, DSN1, COX11, LRP3, NAPB, RPAIN, DDX28, RNMT, AVP, DMWD, MED31, PGBDF, TMEM38A, TFE3, POLR2A, FASTKD5, MPP3, ANKRD29, RBM12, PORCN, ZNF530, SYNDIG1, CD99L2, TXNDC11, WDR7, KLK5, ZNF563, SMARCA1, UTP14A, SEPTIN3, ARMCX2, TPX2, PRPS2, TIMM50, FASN, PBX4, TOX2, DPF1, CACNB1, BABAM1, RBBP7, CCNE1, CDH2, NAA20, FAM110A, DRG1, PCNT, YIPF2, ZNF814, PLXDC1, TIAM1, CDH7, EDC4, HROB, FOSB, SLC16A8, CCDC144A, GNAS, STS, ST8SIA5, NLRP2, NLGN2, NUMBL, SMARCA4, ZNF382, SLC12A5, BBC3, BCR, TAFA5
Column: elife-70779-fig8-data2.xlsx-Raw_enrichment_results-Unnamed_1947
Caption: of the adjusted p-value of each term. See also Figure 8—source data 1 and **Figure 8—source data 2**  Enrichment results of the genes in the consensus module (colored ‘turquoise’)

Genes (92): EPX, CACNB1, MYPOP, CELF5, INSM1, ST8SIA3, SENP3, ZNF14, IL17RA, NXPH3, TSHZ3, ZNF519, PMEPA1, XKR7, TIMM29, PITPNM3, ACTR5, CSNK1D, TIAM1, ESRP2, HLF, SYAP1, MPP3, CCDC120, SLC35G6, SPINT2, DDX28, THOC5, STAC2, EPB41L1, SIRPB1, SPC24, RAB11FIP3, BEX5, PLA2G15, MAGED4B, TRAPPC2, GDAP1L1, SHROOM2, PCP4, RSPO4, EBP, ARHGAP36, SELENOV, TTC39C, SIN3B, RRP7A, B4GALT6, ZNF134, ZSCAN1, ASB16, KPNA2, GTPBP3, GPI, ZC3H7A, SLC2A11, MPP2, SRC, CCNP, OCRL, PLD6, MOV10L1, BAIAP2L2, CBX7, KCND1, ZNF567, RTN2, EDN3, LZTS3, C17orf100, MEIS3, ALG12, CFAP61, KLK7, REPS2, ATRN, VPREB3, URB1, GP6, GABRQ, HDHD2, TMX3, EIF4ENIF1, MBD1, CDH22, CCL3, APMAP, DHPS, RTTN, EGLN2, DUSP3, SYNDIG1
Column: elife-70779-fig8-data2.xlsx-Raw_enrichment_results-Unnamed_1948
Caption: of the adjusted p-value of each term. See also Figure 8—source data 1 and **Figure 8—source data 2**  Enrichment results of the genes in the consensus module (colored ‘turquoise’)

Genes (90): PLA2G15, ZSCAN18, PIGQ, LSM14B, EPS8L1, NOVA2, ADISSP, TMEM121B, TMSB15A, TCP10L, HUNK, TBC1D25, SLC8A2, GLRA2, KLK10, ARSG, SMARCA4, ENTPD6, ASGR1, ESRP2, XPNPEP2, OCEL1, NEDD4L, FLCN, SYNGR1, TP53RK, FOXK2, RAI2, NSDHL, ZNF551, RBBP7, FBXW9, EID2B, RSL1D1, STK26, CBLN2, CATSPERG, KCNJ4, BLCAP, SKA1, STAC2, MOV10L1, UNC13A, NAPB, KIF3B, PDCD2L, GAREM1, PRDM15, CTIF, MMD, FZR1, TMUB2, SIRPA, SLC7A6, CABYR, GGNBP2, LSM12, RAB22A, PISD, PPP1R16B, PLD3, FXR2, ANKRD27, FITM2, OPA3, FAM156A, MPP3, POLR2A, DOK6, B9D2, PANX2, CLCN4, GRIPAP1, TMEM74B, MPP2, ZNF829, DDRGK1, INSM1, CABIN1, KIAA0753, WDR45, TSPOAP1, ESCO1, PACSIN2, NIPSNAP1, RAB3D, SPOP, FBXL20, DLGAP4, ZNF93
Column: elife-70779-fig8-data2.xlsx-Raw_enrichment_results-Unnamed_1949
Caption: of the adjusted p-value of each term. See also Figure 8—source data 1 and **Figure 8—source data 2**  Enrichment results of the genes in the consensus module (colored ‘turquoise’)

Genes (90): DCC, VAPB, SHBG, IGLON5, RAB40C, DNAAF9, GSPT1, DYRK1B, PANX2, MAP1S, FBXL20, PLA2G15, SULF2, GGN, KPTN, PPP1R12C, GRP, UPB1, FGD1, NEUROD2, SSTR2, RNF43, DSN1, PYGB, MED9, TDRD12, ZNF682, MPP2, C20orf203, UTP14A, TNPO2, NETO1, ZNF329, ABHD8, LOC122526780, ATXN7L3, RAB40B, SLC7A6, ARMCX5, DENND6B, MGAT3, DLG4, ZNF875, HS6ST2, G6PC3, TTLL1, PLPPR2, NNAT, MFSD12, SPTBN4, SENP3, JOSD1, SYP, WDR13, QPCTL, AP1S2, RTTN, SYNDIG1, PRR14L, SS18L1, ZNF181, IGFL4, SACK1D, TTPAL, NAPB, HCCS, TFF3, ASXL3, NOG, SLC35D4, TFE3, DHRS11, SPC24, CDC25B, NF2, SCML2, MIS18A, LSM12, PNMA3, ZNF154, STK35, ZNF521, REPS2, ATP1A3, DYM, DNAJC28, PEX26, FAM117A, SNPH, PRMT7
Column: elife-70779-fig8-data2.xlsx-Raw_enrichment_results-Unnamed_1950
Caption: of the adjusted p-value of each term. See also Figure 8—source data 1 and **Figure 8—source data 2**  Enrichment results of the genes in the consensus module (colored ‘turquoise’)

Genes (91): EFNB3, NAPA, PNMA8A, VSTM2L, RMC1, ASGR1, GNAS, PNMA6A, ZNF671, PIP5K1C, MSL3, RTBDN, RUNDC3A, SYNDIG1, GART, DEPDC5, GPC3, SMPD3, DDA1, TUBA8, SRC, CDKL5, HRH3, NOP56, ZNF30, SYT5, MCAT, RHBDL1, RAI1, SLC37A1, COG1, ZNF544, KCNB1, TAF4B, KCNK15, NOL4, HDAC5, SYNJ1, MBD2, PRMT7, TOP1, G6PC3, ITGA3, MAGEH1, CBLN2, DNMT3B, INSL3, LIPG, ADISSP, APMAP, CACNA1F, LSM12, RNF152, DGKE, NPTXR, AP5S1, SGSM1, NEUROD2, TBCD, VSIG10L, MRM1, RBBP7, ATRN, GPRASP1, PGAP3, ZNF626, RAI2, SHISA9, DENND6B, RAB3D, SBF1, YBX2, NOVA2, FAAP24, PDYN, GINS1, FXR2, MIEF1, PCSK1N, PTGR3, PSMC4, ZNF569, CABP7, CCDC120, SPRED3, ELAVL3, LTBP4, MTMR4, SLC7A6, SLC25A14, ZNF574
Column: elife-70779-fig8-data2.xlsx-Raw_enrichment_results-Unnamed_1951
Caption: of the adjusted p-value of each term. See also Figure 8—source data 1 and **Figure 8—source data 2**  Enrichment results of the genes in the consensus module (colored ‘turquoise’)

Genes (91): MAPK8IP2, B4GALT5, PRMT7, KCNN1, INO80C, GPATCH1, NECAB3, MYO5B, APMAP, ZNF587B, PNMA8B, QTGAL, PNMA6F, ENTPD6, SLC35A2, REPS2, FAM171A2, PPP6R1, ZNF540, YWHAH, HAS1, PTPRT, GPRASP2, NUMBL, PSMD3, WDR24, FARSA, PANK2, G6PC3, PPP1R3F, CBX6, CABLES2, FXYD7, CACNA1I, MRTFB, IFNAR1, ZNF66, PLPPR2, TTC39C, EDN3, GRK3, RYR1, NANP, CCDC157, NEURL4, HPRT1, SLC32A1, HDAC5, TMEM191B, WDR45, SHBG, ADISSP, TTLL12, PPP6R2, NETO1, AKAP1, ST8SIA3, TMC2, CHD3, ZSWIM9, PPM1E, YBX2, IGFL4, ACACA, RAB37, FRMPD4, CDC25B, WDR4, SMPD3, SCML2, SLC5A3, PDK2, ZFP90, GALR1, RIMS4, ZNF653, AVP, TOM1L2, GTPBP3, NNAT, TNFRSF11A, ERVK3-1, ZNF546, EIF1AX, TJP3, PGAP3, ARHGAP36, KCTD1, DEDD2, HROB, USP51
Column: elife-70779-fig8-data2.xlsx-Raw_enrichment_results-Unnamed_1952
Caption: of the adjusted p-value of each term. See also Figure 8—source data 1 and **Figure 8—source data 2**  Enrichment results of the genes in the consensus module (colored ‘turquoise’)

Genes (91): DMKN, CDC25B, KCNG2, NHS, RNF24, LSM14B, CABYR, YWHAB, TMEM143, ZNF430, ZFP92, MPPED1, ATP2B3, CDH3, GPRASP3, ASB16, PIM2, EFNB3, ZNF780B, MATK, TRIM37, CALR, PYGB, PKNOX1, CBX7, MCTS2, UBOX5, KCNE2, STK26, SLC39A6, BRSK1, MAST3, TRAPPC2, SRSF6, UNC13A, SYN3, PANK2, SEZ6L, GART, ENTPD6, MOSPD1, GSK3A, DGCR6, UBQLN2, CDH7, WDR88, SBF1, EGLN2, ADSL, GID4, CALM3, USP27X, ZNF814, PPP5C, MAGIX, NLGN2, ACTR5, FADS6, ZSCAN22, ADCYAP1, MEIOC, MBD1, ELAVL3, CDH2, PTGR3, HROB, SHANK3, HDAC5, GID8, ZNF615, SPATA2, TADA2A, PARN, NEURL4, NEDD4L, CDKL5, TTI1, SMPD3, RNF215, SAMD14, MAP1LC3A, MSL1, MTMR4, CAPN12, PSMD3, KCNAB3, FBXL16, ECSIT, ZFP90, NOP56, CNKSR2
Column: elife-70779-fig8-data2.xlsx-Raw_enrichment_results-Unnamed_1953
Caption: of the adjusted p-value of each term. See also Figure 8—source data 1 and **Figure 8—source data 2**  Enrichment results of the genes in the consensus module (colored ‘turquoise’)

Genes (93): NUDT10, ASB16, PPP1R9B, SLC66A2, MSL1, RTL8B, TMX3, MOCOS, PTPRA, MAP1S, SEC14L4, DUSP14, PNCK, GPC3, RAI2, B4GALT6, ACR, LRP3, ZFP90, SLC32A1, CHRNA4, KCTD2, ALOX12B, SYP, CLTRN, CYP2A6, SMG8, ZSCAN1, PDHA1, CIC, RAPGEFL1, GINS1, CHD3, MCHR1, SLC5A3, KIF3B, SKA1, PYGB, HNRNPL, RNF24, SULT4A1, CHAF1B, U2AF1, ZNF441, GNG13, L3MBTL1, BEX1, KLHL34, KCNS1, GALR1, PPP1R16B, CDH3, SIPA1L3, TMUB2, GRP, LPIN2, ZNF653, ADAM11, MAPK8IP2, NPHS1, OTUD5, ADRA1D, ZNF714, PPP2R1A, LARGE1, RAD23A, PANK2, HROB, ZFR2, SYNGR1, NPIPA2, DACT3, GGT7, TNK1, SYNGR4, SS18L1, PNMA8C, TANGO6, DGCR2, SPIN3, ASPHD2, ATP2B3, PPM1E, SLC35G6, ZNF521, TPX2, PIK3R2, MAP3K10, DRG2, ZNF584, IL11, BCAS4, FASTKD5
Column: elife-70779-fig8-data2.xlsx-Raw_enrichment_results-Unnamed_1954
Caption: of the adjusted p-value of each term. See also Figure 8—source data 1 and **Figure 8—source data 2**  Enrichment results of the genes in the consensus module (colored ‘turquoise’)

Genes (93): WIPF2, ZNF69, NLGN2, DNMT3B, TMUB2, ADNP2, NUDT11, XKR7, MGAT3, TBC1D3L, MBTPS2, RINL, GPI, SIM2, EIF1AX, DOK6, ECSIT, KCNQ2, ZXDB, INSL3, CACNA1H, XYLT2, ZSCAN18, KCNE2, LZTS3, RAB3A, GDPD1, TOM1, DPF1, PRNP, FHOD3, KCNG2, ATCAY, HRH3, GINS1, ALOXE3, PLCXD1, ZNF610, SHANK3, DNAJB7, RNF24, AP1S2, ASB16, DCC, KIRREL2, KCND1, PDXK, PNCK, KCNAB3, TRIM37, CDH3, SEC14L6, HPRT1, PNPLA5, NACC1, HPS4, PAFAH1B3, PPP1R16B, UBE2S, EFTUD2, SCML2, STRN4, ADRA1D, SACK1D, GNRH2, ADNP, POLR2A, TANGO6, GAREM1, RAPGEFL1, TOX2, CLTCL1, ALKBH5, PNMA8A, CYP2A7, ARMC7, TNFRSF11A, GRIN2D, NOMO1, TCEAL1, TAF4B, PDZD4, CACNA1F, HAS3, ZNF132, DLGAP1, NANP, ATXN7L3, ZNF493, GSS, WFDC2, TTC9B, RTL8C
Column: elife-70779-fig8-data2.xlsx-Raw_enrichment_results-Unnamed_1955
Caption: of the adjusted p-value of each term. See also Figure 8—source data 1 and **Figure 8—source data 2**  Enrichment results of the genes in the consensus module (colored ‘turquoise’)

Genes (92): MIEF2, CYTH2, CHAF1B, PTCHD1, CHTF8, C2CD4C, ZNF208, RUNDC3A, JPT1, ZNF628, L1CAM, GSPT2, SPINT2, ZNF528, KCTD1, PNPLA3, TPSB2, TANGO6, DDRGK1, LRFN3, NECAB3, PNMA8B, MN1, XKR7, MIEF1, GPR179, CELF4, ASXL3, CNKSR2, GATD3, TEF, ACOT8, TOP1, CDKL5, NMRK2, AMER1, FBXO27, SMG8, SLC23A2, ZNF324B, PLD3, AKAIN1, YPEL2, SENP3, SEPTIN5, MMP24OS, MBD2, SMIM10L2B, ADRA1D, SLC35E4, PDE4C, AVP, PLCXD1, PDXDC1, PPP1R3F, NMT1, CDC6, SACK1D, SLC66A2, WIPF2, IER2, ZNF878, ZNF441, PRNP, GDAP1L1, TMUB2, SYAP1, HES7, PDZD4, ALOX12B, PRR19, RTTN, TM9SF4, SLC35G6, RASD2, NANP, ASMTL, CACNA1G, EEF1A2, PDCD2L, CDH7, ATXN7L3, ATP1A3, KCNN1, HAS3, PABIR2, GRIPAP1, FKRP, MOCS3, CABLES2, ZNF329, HLCS
Column: elife-70779-fig8-data2.xlsx-Raw_enrichment_results-Unnamed_1956
Caption: of the adjusted p-value of each term. See also Figure 8—source data 1 and **Figure 8—source data 2**  Enrichment results of the genes in the consensus module (colored ‘turquoise’)

Genes (92): CACNA1A, SHC2, ASMTL, CDS2, LZTS3, SH3KBP1, RUNDC3A, CCDC106, VAMP2, CA10, TMEM145, PDK3, ATXN7L3, RAB27B, TOP1, KIF3B, FAM171A2, SIM2, RAB9B, NOL4, SMIM10L2A, HAS3, RTL8B, CHTF8, LMTK3, ZNF28, GGA3, PITPNB, HIPK4, ASB12, CACNA1I, FXR2, SYNE4, ZNF91, OSBP2, SLC23A2, DNASE1L1, CSDC2, SSBP4, TM9SF4, ZNF324, AIRE, RBFOX2, UTP4, ATRN, SAMM50, SLC12A5, RBBP7, TFE3, L1CAM, ZNF563, TVP23B, MAP1LC3A, USP27X, CDC6, ARVCF, TPX2, UBE2I, LRFN1, DHX40, CALM3, MAST3, KLHL34, ALOXE3, ACBD4, CATSPERG, ASMT, KCNG1, ZNF181, EPB41L3, TTC3, FITM2, GRIK5, MAGED1, CDH2, ZNF69, PTPRT, SOCS7, RBFA, MMP24, POLR2A, GDPD1, NPAS1, KRT17, TMX3, EEF2, ARK2N, RRN3, ZNF544, CBLN2, STMN3, GID8
Column: elife-70779-fig8-data2.xlsx-Raw_enrichment_results-Unnamed_1957
Caption: of the adjusted p-value of each term. See also Figure 8—source data 1 and **Figure 8—source data 2**  Enrichment results of the genes in the consensus module (colored ‘turquoise’)

Genes (91): HLCS, DRG1, MADCAM1, ASMT, CFAP410, DNAJC5, TTPAL, ZNF468, CHTF8, RYR1, ARSL, CDH22, HAP1, UQCC1, MAP7D2, NUDT10, CHGB, ELL, LANCL3, NIP7, TOM1L1, CLTC, NPIPA5, YPEL2, XKR7, FOXRED2, ZBTB45, KIF3B, HES7, SENP3, CDS2, PIK3R2, SHBG, DNASE1L1, EPOP, SULT2B1, MAPRE2, XBP1, ZNF574, NHS, BAIAP3, MEGF8, AR, ZBTB7A, SRSF6, SLC25A17, CLIP3, FAM171A2, PTCHD1, WDR7, ARHGAP28, ATP9A, B4GALT6, DACT3, BBC3, NETO1, SPTBN4, TIMM50, ARK2C, ATP6AP1, DNMT3B, CDC25B, PTPRT, ZNF30, CCDC120, KRT23, ZNF675, SACK1G, FHL1, RTL8C, ZSWIM4, RUNDC3A, HEXIM1, MEIOC, KCNQ2, GRB2, EPN1, UTP4, ERVK3-1, MAGED4B, ADNP2, PFAS, DYRK1A, ZCCHC18, DHPS, GGT7, DOK6, MEI1, DDRGK1, PARVB, TANGO2
Column: elife-70779-fig8-data2.xlsx-Raw_enrichment_results-Unnamed_1958
Caption: of the adjusted p-value of each term. See also Figure 8—source data 1 and **Figure 8—source data 2**  Enrichment results of the genes in the consensus module (colored ‘turquoise’)

Genes (91): ARSL, ACOT9, ZNF512B, FBXW9, EFNB3, LTBP4, DHX40, EIF1AX, PALM3, FXYD7, KLHL10, NIP7, FXR2, HNRNPL, TMED6, CCDC188, SMIM10L2A, C20orf203, DYRK1A, SULF2, B9D1, ZSCAN22, VAMP2, AP5S1, GDI1, KREMEN1, TM9SF4, CD226, SCML2, PIP4K2B, EEF1A2, SPHK2, GSS, SHISAL1, L3MBTL2, SPAG4, KCNJ6, ZNF845, DEDD2, INO80C, ZSCAN5B, ST8SIA3, ANKRD24, EVPL, WDR45, STS, PISD, PTRH2, GAREM1, ZNF681, FAM171A2, HLF, TOX2, TRPM2, DNAAF9, ZCCHC3, HEXIM2, UTP4, ST8SIA5, RADX, ATP6AP1, HCN2, CACNG2, NUDT11, ZNF529, FKRP, DBF4B, PTGR3, XK, SRSF6, MEIOC, NECAB3, FAM156A, NALF2, KRT17, UNKL, C2CD4C, BMP2, RANGRF, SERINC3, RAB3A, REX1BD, EID2B, SREBF2, BMERB1, MEIS3, CNFN, MCF2, PTPRM, TRMT6, ZFP64
Column: elife-70779-fig8-data2.xlsx-Raw_enrichment_results-Unnamed_1959
Caption: of the adjusted p-value of each term. See also Figure 8—source data 1 and **Figure 8—source data 2**  Enrichment results of the genes in the consensus module (colored ‘turquoise’)

Genes (92): SUMO3, FRMPD3, PFAS, MAGED4B, SHD, RBM12, SLC39A6, EIF2S3, CYP24A1, NRSN2, ADAM11, FBXO27, POLRMT, TSPYL2, RTN4R, MAGIX, HAP1, DYNLT3, ZNF584, TMEM59L, LRRN4, SAMD10, SHBG, CDKL5, B3GALT5, NEDD4L, NIP7, BMP2, PANK2, ZNF331, KIF3B, ARHGAP35, L3MBTL1, CNKSR2, LASP1, PROSER3, SLC1A6, NDEL1, RTL6, RAB12, PDE4C, GALR1, ZSCAN5A, TNPO2, STMN3, UQCC1, DBP, MMD, TMED6, UBL4A, PKIG, CA4, RTTN, SLC8A2, HDHD2, TMEM185A, MAP1LC3A, RANGAP1, PHLDB3, GSK3A, RNF112, FMNL1, DLG3, GDI1, KCTD17, DYRK1B, KCNJ6, GDAP1L1, RASL10A, CLCN4, ATRN, MEIOC, GALR2, NUMBL, CLTC, ZNF726, ACLY, PRR14L, TNFRSF13C, SHC2, SLC9A6, CHD3, ABCC1, TMX4, KCNB1, ZNF382, ASXL3, ARSF, CLCN7, DNMT3B, DBF4B, TERF2
Column: elife-70779-fig8-data2.xlsx-Raw_enrichment_results-Unnamed_1960
Caption: of the adjusted p-value of each term. See also Figure 8—source data 1 and **Figure 8—source data 2**  Enrichment results of the genes in the consensus module (colored ‘turquoise’)

Genes (92): DNMT3B, G6PD, ADAM11, MOCOS, PTGIS, NOG, PRPS1, UBL4A, MAPRE2, IQSEC2, KCNG2, FAM156A, PLCB1, DNAJC5, NEFH, SPAG4, TSPAN7, HCCS, CIC, NPAS1, MTCL1, CA11, TMED6, NOB1, KLHL34, FGF22, EFTUD2, ZNF74, NUP50, IGSF5, MAPK8IP3, ZNF567, ZNF132, TMX4, ZNF385C, RANGRF, YWHAH, NPHS1, MAP3K14, LRFN1, TERF2, SLC47A1, GGT7, SSBP4, TRIB3, RTBDN, KLHL10, NECAB3, PDK3, TMPRSS6, RNF24, AP1B1, SMIM45, VSTM2B, CBLN2, KCNAB3, TOX2, FHL1, ZMYM3, EFNB3, EGLN2, TCEA2, MADCAM1, RNF157, HSFX1, ADISSP, ZNF667, PTRH2, APPBP2, KLHL26, FSD1, AKAP8, CTIF, KCNK15, PHF20, KPTN, NLGN4X, NOMO3, FITM2, GRP, PRDM15, ZNF575, CBLN4, MYH10, SLX9, ZC3H7B, DBF4B, PSMC4, SYP, PLXDC1, PPEF1, MYADM
Column: elife-70779-fig8-data2.xlsx-Raw_enrichment_results-Unnamed_1961
Caption: of the adjusted p-value of each term. See also Figure 8—source data 1 and **Figure 8—source data 2**  Enrichment results of the genes in the consensus module (colored ‘turquoise’)

Genes (92): NAPA, LAMP5, DGKE, PDHA1, SMPX, TAB3, TTPAL, SCARF2, TERF2, ZNF546, TEF, AKAP10, FGF13, DLGAP4, RIMS4, RCVRN, CDC25B, ZNF835, FGD1, CA4, GPR173, CD99L2, NEFH, ATP6AP2, MC4R, ALOX12B, CCNE1, FHOD3, CACNB1, NDEL1, MPND, SRXN1, MAST1, KIRREL2, CRTC1, B9D2, G6PD, WIZ, NECAB3, HCN2, ADAM11, SAMD10, PLCB1, MSL3, DYM, XRCC1, RBM12, SLC66A2, SEPTIN3, IKBKG, GSS, ZNF324B, FAHD1, CRHR1, RFPL2, EXOSC6, AURKA, NETO1, TMEM145, RALBP1, ZNF829, PCP4, CACNA1F, OPRL1, FUT1, STS, FITM2, ACBD4, TSC22D3, SSTR3, PRNP, BCAS3, INO80C, NOB1, BBC3, B4GALT5, PAK5, KCNH4, PRKCG, CHD3, SLC37A1, ADARB1, PRPSAP1, THOC5, ACLY, ELL, SELENOV, MAP1LC3A, PALM, SIRAL2, EFTUD2, NONO
Column: elife-70779-fig8-data2.xlsx-Raw_enrichment_results-Unnamed_1962
Caption: of the adjusted p-value of each term. See also Figure 8—source data 1 and **Figure 8—source data 2**  Enrichment results of the genes in the consensus module (colored ‘turquoise’)

Genes (93): SCRT2, ZNF407, FARSA, ANKEF1, LOC102724594, ATP6V0A1, UBE2O, HOMER3, MEIOB, GSS, SYN3, USP22, VAPA, KLHL22, ALOXE3, MAP1LC3A, DESI1, PCBP3, APPBP2, RBFA, THOC5, MISP, STAC2, MYH10, ANKRD27, TTPAL, MMP24OS, ELFN2, PRDM15, ATP1A3, NPIPA7, LDOC1, KCNK15, MEGF8, ZNF304, PRRG3, OPRL1, AP5S1, TCF20, IRGQ, IKBKG, DKC1, SPPL2C, SH3KBP1, SHROOM2, PPP1R3F, DLGAP4, MBTPS2, SLC39A6, REX1BD, MBOAT7, AP1M1, KCNAB3, EID2B, NIPSNAP1, ACSL4, ATP6AP2, NOB1, RNF152, ZNF385C, POLRMT, NHSL2, GAS7, PRPS2, MEIS3, ZNF324, MYO5B, SLC23A2, PLCB4, NMT1, SPATA2, METTL2A, ZSWIM9, HEXIM1, WDR4, ALKBH6, EXOSC6, TSPYL2, CASK, CELF4, CSTF1, EFTUD2, YWHAB, AARS1, ZNF875, ZNF780A, AKAP1, MAGED2, ISM1, NDRG3, TULP2, GTSE1, UBXN6
Column: elife-70779-fig8-data2.xlsx-Raw_enrichment_results-Unnamed_1963
Caption: of the adjusted p-value of each term. See also Figure 8—source data 1 and **Figure 8—source data 2**  Enrichment results of the genes in the consensus module (colored ‘turquoise’)

Genes (93): LAMP5, SERINC3, GGT7, ADNP, MMP24OS, SLC35E1, HES7, RBM11, ST3GAL2, BCAS3, LARGE1, NUDT10, TLK2, GAS7, BRCC3, SUGP2, ACBD4, KRABD4, PAK3, CASK, DYRK1B, ZNF772, KCNN4, DSN1, CNFN, GABRA3, PI4KA, CDS2, TDRD12, COL6A1, COASY, CYGB, CLIP3, PANK2, ZNF569, ADNP2, MAP7D2, TOMM34, MBD1, RIMS4, PTCHD1, SYNGR3, PLPPR3, TRO, GRIK5, KCNH4, MMP24, IQSEC2, AARS1, MEI1, LOC102724594, NF2, SEMA6B, RAE1, NIPSNAP1, RRP7A, TMEM59L, MAP3K10, NMT1, TRAPPC2, TASP1, RTL5, PKNOX1, FAM110A, PDXP, EPX, LHB, ALOX12B, HCCS, CALR, DKC1, TMEM143, SCO1, LILRB5, FBXL20, MOCOS, KCNJ12, HEXIM2, NAPG, NDRG3, FGF22, TFF3, ARK2N, PTGR3, MAPT, TNFRSF11A, KPTN, ZBTB45, CERK, MAGEC3, NPIPA9, EXOSC6, SNAP25
Column: elife-70779-fig8-data2.xlsx-Raw_enrichment_results-Unnamed_1964
Caption: of the adjusted p-value of each term. See also Figure 8—source data 1 and **Figure 8—source data 2**  Enrichment results of the genes in the consensus module (colored ‘turquoise’)

Genes (91): TTC9B, GSS, RNF24, IL34, JMJD6, TOM1, YWHAB, ISM1, ZNF574, METTL2A, NF2, BLCAP, MMP24, ACBD4, MPP1, SPATC1L, KLHL26, CITED1, GCAT, NAPA, GALR1, ATP6V0A1, PKIG, ACOT9, SYNGR4, ZNF382, CABP7, CDK16, MED26, SLC9A7, TANC2, GLRA2, PSMC4, SNAP29, DCC, NTHL1, SLC37A1, RAD23A, SPAG4, FHOD3, TRPC5, SPIN3, AZU1, AARS1, ARMC6, NDUFAF5, ZCCHC2, NRIP1, PMEPA1, SLITRK4, RBM11, GNAL, LIN7B, PNMA3, ZNF549, NLRP2, NUDT11, PHLDB3, ZCCHC3, TBC1D22A, MLX, RPS6KA3, FMNL1, HEXIM1, C2CD4C, ADPRM, WNK3, RSPO4, VAMP2, SCO1, PALM, ZNF570, MOCS3, SREBF2, RAB39B, PTPRS, KCNS1, FAAP24, U2AF1, NOS2, LYPD5, MSL3, DSN1, ARK2C, ANKEF1, PACSIN2, LRRC37A, TSPOAP1, ALOXE3, NEUROD2, CHGB
Column: elife-70779-fig8-data2.xlsx-Raw_enrichment_results-Unnamed_1965
Caption: of the adjusted p-value of each term. See also Figure 8—source data 1 and **Figure 8—source data 2**  Enrichment results of the genes in the consensus module (colored ‘turquoise’)

Genes (91): ADPRM, CABP7, MAP3K14, CELF4, TNFRSF13C, TAFA5, RNF43, HTR2C, USP25, TMLHE, CHMP1B, HES7, ZNF546, TOMM34, HEXIM1, ZIK1, HEXIM2, SLC25A42, PNMA6A, ZNF567, CRTC1, TMEM74B, RDH13, MISP, LRRC37A2, RASD2, GSPT2, RBM12, SHC2, RRP1B, ZNF541, ST3GAL2, CCDC157, GPATCH1, CDK16, MMP24OS, COASY, SPIN2B, DEDD2, PKD1, CNKSR2, NAP1L2, P2RX6, AP1S2, NNAT, NLK, TRMT6, EIF2S3, KCNG1, PGAP3, VAC14, GDE1, SNAP25, PIGT, MBD2, UQCC1, C19orf73, TINCR, CDH7, KCNK15, PRNP, GRIN2D, WDR4, NACC1, IDS, TMEM38A, CYB561, TLK2, PCSK2, RAB22A, FGD1, SRC, USP11, KCNG2, CCNP, ZNF575, ZNF222, ST8SIA5, MAP2K4, MFSD11, MED16, TTLL1, TASP1, FRMPD4, PFAS, RETREG3, PCNT, BRCC3, TRIB3, NRIP1, ANKRD54
Column: elife-70779-fig8-data2.xlsx-Raw_enrichment_results-Unnamed_1966
Caption: of the adjusted p-value of each term. See also Figure 8—source data 1 and **Figure 8—source data 2**  Enrichment results of the genes in the consensus module (colored ‘turquoise’)

Paper: PMC9005191 (part 137 of 167)
